Paper: PMC11994977
Source: Rummagene, which extracts columns of genes from supplementary tables. Genes are given as human symbols even where the study used another organism, and not in the table's order.

Column: mmc2.docx-0-GeneSymbol
Genes (263): APOE, HP, LRG1, C3, PSMB3, MAN1A1, SELENOP, REEP6, FREM2, RPN1, AOC3, LAMB2, ANXA6, CFI, LPL, PSMA2, TF, GAPDH, SRPX, CLU, FGL1, LUM, FGB, FCN2, APOA2, C1R, SAA1, AMBP, INHA, CPN1, APCS, SERPINA1, JCHAIN, C16orf46, C7, PLG, NPTX2, CYP19A1, BTD, UBC, LYZ, COL4A1, LDHA, MASP1, CFHR1, IGFALS, PROS1, CNDP1, CP, PHEX, CFH, B2M, H4C1, ANXA2, VTN, ECM1, APOB, GPX3, HSPG2, SERPINA7, C8G, TTR, PSMB5, THBS4, COL6A1, ORM2, S100A13, HBG2, SCFD1, ENO1, F13A1, COL4A2, APOH, CAT, CFP, C4B, HSD3B2, SERPINA5, DBH, HPX, HBA1, PON1, HSPA5, PDIA6, HBB, C1QA, HSP90AB1, F2, PROC, C8B, RBP1, SERPINA6, C1RL, APOC3, HSPD1, AGT, SERPINC1, PSMB4, F11, ADIPOQ, TUBA1C, C8A, GSTA2, SERPINA4, SLC4A1, HRG, PRDX2, CES2, MST1, CFHR2, A1BG, ATRN, F13B, ABR, FETUB, FGA, HSP90B1, IGFBP5, SYNE1, EEF1A1, DHCR24, F10, LOC102723407, LDHB, MGST1, TIMP1, HTRA3, C1QC, LGALS3BP, TFRC, ITIH4, PLTP, SHROOM3, SERPINE1, C1QB, IGFBP3, CPN2, CYP17A1, POR, A2M, FLNA, APOA1, VCP, CETP, SCARB1, C1S, CALD1, HOOK1, MYH9, SERPING1, C9, P4HB, PTX3, ITLN1, APOL1, CA2, FN1, SPP2, HABP2, F9, FBLN1, APOA4, LCAT, ALDOA, CA1, SCUBE1, HPR, SHBG, GGH, GANAB, LAMC1, SPARC, ITGA6, BCHE, PDIA3, EFEMP1, CRP, LAMA1, GPLD1, FGG, CFHR3, FST, F12, GC, C4A, PGLYRP2, SERPINF1, CCDC73, C4BPA, PGK1, APOD, ITIH1, APOC1, KNG1, SEMA3F, PGRMC1, HSD11B1, EXTL2, STOM, AZGP1, ORM1, FEM1A, ACP3, COL5A2, APOM, NRP1, PROZ, RBP4, CRTAC1, HBA2, CFD, APOF, CD14, YWHAZ, TNFAIP6, TNXB, ERN1, SERPIND1, C6, CYP51A1, H2BC15, FABP4, IGLL1, LBP, EPHX1, TTN, HTATSF1, TGFBI, MFGE8, CD5L, SERPINE2, PZP, BLVRB, GON4L, ALAD, HBD, SERPINF2, ANXA5, LOC102724971, RDX, C2, FSCN1, SAA2-SAA4, MBL2, PPIB, C5, AHSG, FCN3, SERPINA3, CRACR2A, ITIH2, VCAN, CALR, PTGFRN, PCYOX1, AFM, IGLL5, QSOX1, SERPINA10, CPB2, ITIH3, KLKB1, ACTB

Column: mmc2.docx-1-Gene_Symbol
Genes (45): VCAN, SERPINA1, LBP, THBS4, DBH, MST1, SHROOM3, SERPINA7, AGT, FETUB, FCN2, C7, UBC, LGALS3BP, HSD3B2, AZGP1, APOC3, FBLN1, ACTB, ENO1, LYZ, PDIA3, PZP, AHSG, HSPA5, SERPINA10, GAPDH, PROC, C9, SERPINF1, SERPIND1, GANAB, PGRMC1, ORM1, APOA4, JCHAIN, SERPINA6, HSP90B1, LRG1, HRG, F13A1, GC, SHBG, LUM, C1QA
